Gene lists read by software from the paper's tables and supplementary files (Rummagene). Names were converted to human gene symbols, whatever the organism studied; row order is not kept.

Genes (11): TOP2B, PPARGC1A, B2M, GAPDH, HMBS, TBP, YWHAZ, ACTB, RPL13A, SDHA, HPRT1
Column: 1472-6750-6-41.nxml--Gene
Caption: From literature 10 reference genes were selected (Table **2**)  Full reference gene namesACTBB2MGAPDHHMBSHPRT1RPL13ASDHATBPTOP2BYWHAZ

Genes (10): RPL13A, YWHAZ, SDHA, TOP2B, TBP, HPRT1, ACTB, B2M, GAPDH, HMBS
Column: 1472-6750-6-41.nxml--Unnamed_0
Caption: From literature 10 reference genes were selected (Table **2**)  Full reference gene namesACTBB2MGAPDHHMBSHPRT1RPL13ASDHATBPTOP2BYWHAZ

Paper: PMC1609116
